Paper: PMC6978354
Source: Rummagene, which extracts columns of genes from supplementary tables. Genes are given as human symbols even where the study used another organism, and not in the table's order.

Column: 41598_2020_57919_MOESM1_ESM.docx-0-Gene_Symbol
Caption: DMGs (i.e., genes that overlapped with differentially methylated regions) is provided as Supplementary Data **S1**  Supplementary information
Genes (31): AGBL5 MYH3 CWH43 SIDT2 TCL1A TPD52 CCR6 TMEM121 MTMR10 SSPN TBC1D22A KIF16B EMB ERBIN DTX1 LHPP ZNF596 FAM193A DEFB115 EIPR1 SNX16 TTC7A HCN1 LMNTD1 BANP FAM81A KCNJ18 CREBBP GNA12 NPIPB3 SYPL1

Column: 41598_2020_57919_MOESM1_ESM.docx-1-Gene_Symbol
Caption: DMGs (i.e., genes that overlapped with differentially methylated regions) is provided as Supplementary Data **S1**  Supplementary information
Genes (34): SYNPO MUC2 ABCA7 ZNF609 UQCRFS1 PPP2R3A EMB FBRSL1 PCCA ANKRD33 KHDRBS3 PACS2 HDAC5 ELOVL6 PTPRS ZNF775 SFTPB SLC7A7 EPHA3 BMP7 EHD1 NEURL1 AKR1B1 DLGAP2 SLC45A4 CAMSAP3 USP39 ZBTB17 ITPK1 SLC22A12 TRAF7 TMPRSS2 FCGR2A ADCY3
